Source: Rummagene, which extracts columns of genes from supplementary tables. Genes are given as human symbols even where the study used another organism, and not in the table's order.

Genes (6): C12orf57 C2 C3 C4A C6 C9
Column: v1.xml-Table_1-Symmetry

Paper: PMC10873090
